Paper: PMC3422236
Source: Rummagene, which extracts columns of genes from supplementary tables. Genes are given as human symbols even where the study used another organism, and not in the table's order.

Column: pone.0041695.s002.xls-Suppl_Table_1-Unnamed_1
Caption: probe sets of the genes SRRT and SFT2D2, and 28 loci with suggestive associations (**Table S1**)  Results for 30 putative ieQTLs identified by cis-association analysis of gene expression levels with maternal and paternal alleles.(XLS)  Click here for additional data file
Genes (29): AFAP1, AFF3, C21orf58, CD52, COL4A2, DDX55, DYRK2, EGFL7, EIF6, ENC1, ERCC3, FHIP2B, MEAK7, MYLIP, NARS2, NECAP2, PEG10, PTPN11, SCN5A, SFT2D2, SLC27A4, SLC43A1, SRRT, TNFRSF21, TRAPPC10, TRAPPC9, UBR5, ZFP82, ZFYVE26

Column: pone.0041695.s004.xlsx-Sheet1-Unnamed_1
Caption: with the LRT did not detect any associations at p<10−6 with known imprinted genes (**Table S3**)  Results for 42 cis-eQTLs identified using the Likelihood Ratio Test (LRT).(XLSX)  Click here for additional data file
Genes (33): ADCY10, ADRB3, AKR1C3, C12orf43, CYTH4, DEPDC5, DPPA4, GOLGA4, GTF3C1, GUCY2D, HGS, KCNN3, KDM1A, LAT, MASP2, MYH11, MYOM2, NLRP13, NUDT4, PCDHB9, PCM1, PRDM1, RANBP2, REXO2, SLC25A12, SLC25A17, SPON1, ST14, TBC1D7, TEPSIN, TRAF2, WDR62, WRAP73

Column: pone.0041695.s003.xls-Suppl_Table_2-Unnamed_1
Caption: that showed a difference in gene expression between the reciprocal heterozygote classes at p<10−6 (**Table S2**)  Results for 7 SNPs identified by comparison of expression levels between reciprocal heterozygotes.(XLS)  Click here for additional data file
Genes (6): CYTH4, DPPA4, FAM194C, MAP3K13, NFYA, ST14
